Paper: PMC9091246
Source: Rummagene, which extracts columns of genes from supplementary tables. Genes are given as human symbols even where the study used another organism, and not in the table's order.

Column: 41598_2022_11727_MOESM1_ESM.docx-0-Gene
Caption: HCMV induced end organ retinitis or gastroenteric diseases patients than that of the group **2**  Supplementary Information
Genes (14): CXCL11, STAT1, CXCR5, STAT3, STAT4, CXCL10, CCL22, CXCL9, IRF3, IL4, IL10, CXCR3, CXCR4, CCR5
